Paper: PMC9400228
Source: Rummagene, which extracts columns of genes from supplementary tables. Genes are given as human symbols even where the study used another organism, and not in the table's order.

Column: 12864_2022_Article_8806.nxml--Host_gene
Caption: ascertaining the up-regulated or down-regulated m6A-circRNAs. Venn diagram showed the up-regulated m6A-circRNAs (100) (Fig. **2**)  Top 10 down-regulated m6A-circRNAs in OSCCMCTP2PAPPACHD9MCUANKS1BFBN1ZNF385ASENP6FADS2POLE2
Genes (10): ANKS1B CHD9 FADS2 FBN1 MCTP2 MCU PAPPA POLE2 SENP6 ZNF385A
